Paper: PMC5870302
Source: Rummagene, which extracts columns of genes from supplementary tables. Genes are given as human symbols even where the study used another organism, and not in the table's order.

Column: 13045_2018_Article_590.nxml--Molecule
Caption: discuss four aspects of these functions exerted by m6A RNA methylation in cancer (Table **1**)  Multiple functions exerted by m6A RNA methylation in various cancersMETTL3OncogeneSuppressor geneMETTL14NSun2FTOALKBH5YTHDF2
Genes (5): ALKBH5 FTO METTL14 METTL3 YTHDF2
